Paper: PMC3042420
Source: Rummagene, which extracts columns of genes from supplementary tables. Genes are given as human symbols even where the study used another organism, and not in the table's order.

Column: 1472-6793-11-4.nxml--Protein
Caption: channels were listed in our gene array of mouse Reissner's membrane (GEO GSE6196; Table **2**)  Transcript analysis of amiloride-sensitive channel genes in Reissner's membraneαENaCβENaCγENaCASIC1aASIC2aASIC2bASIC3ASIC4CNGA1CNGA2CNGA3CNGA4CNGB1CNGB3TRPV4HCN1HCN2HCN3HCN4
Genes (14): CNGA3 HCN1 TRPV4 CNGA1 CNGB3 HCN3 ASIC3 CNGA4 HCN2 CNGB1 CNGA2 ASIC4 ASIC2 HCN4
